Paper: PMC10544186
Gene lists read by software from the paper's tables and supplementary files (Rummagene). Names were converted to human gene symbols, whatever the organism studied; row order is not kept.

Column: 12967_2023_4521_MOESM2_ESM.docx-0-Unnamed_0
Caption: HS (n = 4) and HCC (n = 7) patients with MHCC97H cells for **2**  Additional file 2: Table S1. Multi-panel cytokine released by MET-CAR T cells after coculture with MHCC97H cells
Genes (9): CCL2 IL10 IL18 IL2 IL3 IL4 IL5 IL6 IL7
